Paper: PMC7387658
Source: Rummagene, which extracts columns of genes from supplementary tables. Genes are given as human symbols even where the study used another organism, and not in the table's order.

Column: Table_3.DOCX-0-Abbrevation
Caption: To prepare the protein microarray, we used 26 antigenic proteins (Figure 1, **Table S3**)  Information about antigen proteins for the preparation of protein microarray  Click here for additional data file
Genes (25): ACY1, ALDH1B1, ANXA4, CALR, CENPF, CSRP1, CTAG1B, ENO1, HINT1, HMGN3, HSPD1, IGF2BP1, IMPDH2, MAGEA4, MDM2, MPHOSPH6, MYH13, PRDX3, RGN, RPH3AL, RPL13, SELENBP1, TP53, UQCRC1, VIL1

Column: Table_2.DOCX-0-Protein
Caption: further evaluation by protein microarray. Information of the five candidate TAAs is presented in **Table S2**  Candidatetumour-associated autoantigens applied for microarray analysis identified by serological proteome analysis and MALDI-TOF mass spectrometry  Click here for additional data file
Genes (5): ALDH1B1, CSRP1, ENO1, SELENBP1, UQCRC1

Column: Table_4.DOCX-0-TAAbs
Caption: detect CRC/AA with AUC values lower than 0.6 and a P-value around the threshold (**Table S4**)  Diagnostic performance of 26 single tumor-associated autoantibodies in the detection of colorectal cancer and advanced adenoma  Click here for additional data file
Genes (22): ACY1, AIF1, ANXA4, CALR, CSRP1, ENO1, HINT1, HMGN3, HSPD1, IGF2BP1, IMPDH2, MAGEA4, MDM2, MPHOSPH6, MYH13, PRDX3, RGN, RPH3AL, RPL13, SELENBP1, TP53, VIL1
